Paper: PMC9294526
Source: Rummagene, which extracts columns of genes from supplementary tables. Genes are given as human symbols even where the study used another organism, and not in the table's order.

Column: mmc1.doc-0-Genes
Caption: Multimedia component 1
Genes (5): GLP1R, SLC2A4, INSR, MMP2, MAPK8
